Paper: PMC10979059
Source: Rummagene, which extracts columns of genes from supplementary tables. Genes are given as human symbols even where the study used another organism, and not in the table's order.

Column: main.nxml-Table_1-Gene; mmc1.xlsx-Sheet1-symbol
Genes (24): KCNK1, MCOLN2, CLCN7, KCNK13, ITPR2, KCNJ10, HTR3A, P2RX5, AQP5, CLIC2, AQP9, SCNN1G, KCNN4, KCNJ5, TRPM2, TRPV2, GJB5, MCOLN1, VDAC1, GJB3, CHRNA5, LRRC8C, HVCN1, P2RX7
